Source: Rummagene, which extracts columns of genes from supplementary tables. Genes are given as human symbols even where the study used another organism, and not in the table's order.

Genes (123): AGER, AGT, ALDH2, AMIGO2, AOC2, ARFIP1, ARRB1, ATF6, ATP1B2, BPIFA2, BPIFB1, BTN3A1, C1QTNF3, CCL27, CCL3, CD68, CD72, CES1, CHAD, CHKB, CHL1, CKMT2, CNTN1, CNTN2, CNTN4, CSF1R, CST6, CTRB1, CTSE, CTSS, DPEP1, DPY30, DSCAM, EIF1AD, ENO2, ENTPD6, ESAM, FAM171A1, FAS, FCGR3A, FCN2, FN1, FUT3, GCKR, GDI2, GSTP1, GUCA2B, HP, HPGDS, HYAL1, IGDCC4, IGLL1, IL15RA, IL16, IL2RB, IL5RA, INHBC, IVD, KPNA6, KRT1, LEPR, LILRA5, LILRB3, LILRB5, LIMA1, LRP11, LRP4, LY75, MAN1C1, MANEA, MAP1LC3A, MATN4, MDGA2, MMAB, MX1, NADK, NCAM1, NCAM2, NCR1, NPL, NT5C, OPCML, OSMR, PAK4, PARP1, PDCD6, PDGFRB, PDXK, PLCG2, PLOD2, PMVK, POGLUT3, PPCS, PSG9, PTGFRN, PTN, PYGL, QPCTL, RRM2B, RTN4R, S100A9, SCGB3A1, SEPSECS, SHBG, SLITRK6, SPINK1, SRGN, TAGLN2, TAPBP, TAPBPL, TBCB, TCN2, TEK, THBS4, TINAGL1, TMEM132A, TNFRSF1B, TWSG1, UGT1A6, VWA1, VWF, WARS1, XPNPEP1
Column: 42003_2025_7860_MOESM6_ESM.xlsx-Supplementary_Data_4-Supplementary_Data_4_Cis-acting_genetic_variants_for_nominally_melanoma-associated_proteins; 42003_2025_7860_MOESM7_ESM.xlsx-Supplementary_Data_5-Supplementary_Data_5_Results_of_nominal_significant_combined_effect_of_proteins_on_melanoma_P-value_0_05

Genes (1511): A1BG, A4GALT, A4GNT, ABHD10, ABLIM3, ACAA1, ACADM, ACADSB, ACADVL, ACAN, ACAT1, ACAT2, ACE, ACOT13, ACP1, ACP5, ACP6, ACVRL1, ACY1, ACYP2, ADA2, ADAM22, ADAM23, ADAMTS13, ADAMTS5, ADAMTSL1, ADAMTSL2, ADGRE2, ADGRF5, ADH1A, ADH1B, ADH1C, ADH5, ADH6, ADH7, ADI1, ADIPOQ, ADK, ADM2, ADPRS, ADSS1, AFM, AGER, AGFG1, AGRN, AGRP, AGT, AHSG, AIF1, AIF1L, AKR1A1, AKR1B1, AKR1C3, AKR1C4, AKR7A2, AKR7A3, ALAD, ALCAM, ALDH1A1, ALDH2, ALDH3A1, ALDH6A1, ALKBH3, ALOX15B, ALPG, AMBP, AMIGO2, AMY1A, AMY2A, AMY2B, ANG, ANGPT1, ANGPT2, ANGPTL1, ANGPTL3, ANGPTL4, ANKRD27, ANTXR1, ANTXR2, ANXA1, ANXA11, ANXA2, ANXA4, ANXA5, ANXA7, AOC1, AOC2, AP1G2, AP2A2, APCS, APLP2, APMAP, APOA1, APOA4, APOA5, APOB, APOBEC3G, APOC1, APOC3, APOE, APOF, APOH, APOL1, APOL3, APOM, APP, APRT, ARB2A, ARF4, ARFIP1, ARG1, ARHGAP25, ARHGAP45, ARHGEF25, ARL3, ARL4D, ARPC1B, ARRB1, ARSB, ART3, ART4, ASAH2, ASGR1, ASPH, ASPN, ASRGL1, ATF6, ATP1B2, ATRN, ATXN3, B3GALT6, B3GAT3, B3GLCT, B3GNT2, B3GNT8, B4GALT1, B4GALT2, B4GALT6, B4GALT7, BCAM, BCAN, BCHE, BDH2, BDNF, BID, BIN1, BLVRB, BMP1, BMP7, BMPER, BOC, BOLA3, BPHL, BPI, BPIFA2, BPIFB1, BPNT2, BRD2, BRSK2, BST1, BTC, BTD, BTN3A1, BTN3A3, BTNL8, BTNL9, C1QC, C1QL1, C1QTNF3, C1QTNF5, C1QTNF9, C1RL, C1S, C1orf198, C1orf56, C2, C3, C4BPA, C5, C6, C7, C8G, C9, CA1, CA10, CA11, CA12, CA3, CA6, CA8, CACNA2D3, CACYBP, CADM1, CALCB, CAMK2D, CAPG, CAPN2, CASS4, CAT, CBL, CBLN1, CBLN4, CBR1, CBR3, CCDC126, CCDC134, CCDC80, CCL14, CCL15, CCL16, CCL17, CCL18, CCL19, CCL21, CCL22, CCL23, CCL25, CCL27, CCL28, CCL3, CCL5, CCL7, CCL8, CCM2, CCN4, CCNH, CCS, CD14, CD160, CD200, CD200R1, CD209, CD244, CD274, CD300A, CD300C, CD33, CD36, CD4, CD46, CD48, CD55, CD58, CD59, CD5L, CD68, CD7, CD72, CD86, CD8A, CDCP1, CDH17, CDH5, CDHR5, CDNF, CDON, CEL, CELA2A, CEMIP2, CES1, CFB, CFD, CFH, CFHR1, CFHR2, CFHR3, CFHR4, CFHR5, CFI, CFL2, CHAD, CHGA, CHGB, CHI3L1, CHI3L2, CHIT1, CHKB, CHL1, CHMP2B, CHRD, CHRDL2, CHST11, CHST12, CHST15, CHST4, CHST9, CILP2, CINP, CKMT2, CLEC11A, CLEC12A, CLEC1B, CLEC3B, CLIC5, CLMP, CLN5, CLPS, CLSTN1, CLSTN2, CMPK1, CNDP1, CNP, CNPY3, CNRIP1, CNTFR, CNTN1, CNTN2, CNTN4, CNTN5, CNTNAP2, COCH, COL10A1, COL11A2, COL15A1, COL18A1, COL1A1, COL2A1, COL3A1, COL6A1, COL6A2, COL6A3, COL9A1, COLEC10, COLEC11, COLEC12, COLGALT1, COMP, COMT, CP, CPA4, CPB1, CPB2, CPLX1, CPM, CPN2, CPNE1, CPOX, CPQ, CPXM1, CPZ, CR1, CR2, CRABP2, CRADD, CRAT, CREB3L4, CREG1, CRELD1, CRH, CRHBP, CRIPTO, CRISP2, CRISPLD2, CRLF1, CRNN, CROT, CRP, CRTAC1, CRTAM, CRYBB1, CRYGD, CRYZ, CSF1R, CSF2RB, CSK, CSRP1, CST1, CST2, CST3, CST4, CST5, CST6, CST7, CTRB1, CTSB, CTSD, CTSE, CTSF, CTSH, CTSO, CTSS, CTSV, CTSZ, CXCL1, CXCL10, CXCL11, CXCL12, CXCL16, CXCL5, CXCL6, CXCL8, CXCL9, CYB5A, CYB5D2, CYB5R2, CYRIB, CYTL1, DAPK2, DARS2, DBI, DBNL, DCLK1, DCTD, DCXR, DDT, DDX19A, DDX19B, DECR1, DECR2, DEF6, DEFA5, DEFB1, DHX58, DKK1, DKK3, DLK1, DLK2, DLL1, DLL4, DMKN, DNAJB1, DNAJB11, DNAJB12, DNAJB14, DNAJB4, DNAJB6, DNAJB9, DNAJC10, DNAJC17, DNAJC27, DNAJC30, DNER, DNPH1, DOK2, DPEP1, DPEP2, DPT, DPY30, DSC2, DSCAM, DSG2, DTD1, DTD2, DTYMK, DUSP28, DUT, DYNLL2, EBI3, ECH1, ECHS1, ECI1, ECI2, ECM1, EDAR, EDIL3, EFEMP1, EFNA3, EFNB2, EGFLAM, EGFR, EGLN1, EHBP1, EIF1AD, EIF2B1, ELANE, ELMO1, EMILIN3, ENDOU, ENG, ENGASE, ENO2, ENO3, ENPEP, ENPP2, ENPP5, ENPP6, ENPP7, ENTPD1, ENTPD5, ENTPD6, EPB41, EPHA1, EPHA10, EPHA2, EPHA4, EPHA5, EPHB1, EPHB2, EPHB4, EPHB6, ERAP1, ERAP2, ERBB3, ERLEC1, ERO1B, ESAM, ESD, ESM1, ESS2, ETFA, EVL, F10, F11, F13B, F2, F5, F7, FABP1, FABP2, FAH, FAHD1, FAIM, FAM151A, FAM171A1, FAM171B, FAM177A1, FAM20A, FAM20B, FAM234B, FAM3B, FAM3D, FAP, FAS, FBLN1, FBLN5, FBP1, FBP2, FCER2, FCGR2A, FCGR2B, FCGR3A, FCGR3B, FCMR, FCN1, FCN2, FCN3, FCRL1, FCRL3, FCRL4, FCRL6, FCRLB, FER, FETUB, FGF2, FGFBP1, FGFR1, FGFR3, FGG, FGL1, FGL2, FGR, FH, FHIT, FJX1, FKBP1B, FKBP2, FKBP4, FKBP7, FLII, FLRT2, FLRT3, FLT1, FLT4, FMOD, FN1, FOLH1, FOLR2, FOLR3, FOXO3, FRZB, FSTL1, FSTL3, FSTL4, FTCD, FTL, FUT3, FUT5, FUT8, GAA, GABARAPL2, GALNT13, GALNT16, GALP, GAPDH, GAS1, GAS6, GATM, GBP1, GC, GCA, GCKR, GCLM, GDF15, GDI2, GFER, GFRA1, GFRA2, GFRAL, GFUS, GGH, GGPS1, GHR, GKN2, GLB1, GLCE, GLIPR1, GLIPR2, GLO1, GLRX, GLRX2, GLRX3, GLTPD2, GM2A, GMDS, GMPR, GMPR2, GNLY, GNMT, GNPNAT1, GNPTG, GNRH2, GOLM1, GOLM2, GP1BA, GP5, GP6, GPC1, GPC5, GPC6, GPCPD1, GPD1, GPNMB, GPT, GPX7, GRAMD1C, GRAP2, GREM1, GREM2, GRHPR, GRN, GSN, GSR, GSTA1, GSTM1, GSTM3, GSTM4, GSTO1, GSTP1, GSTZ1, GUCA2B, GUK1, GUSB, GXYLT1, GZMA, GZMB, GZMK, H1-10, H6PD, HADH, HAGH, HAPLN1, HAVCR1, HAVCR2, HBEGF, HBQ1, HBZ, HDHD2, HDHD3, HEBP1, HEXB, HEXIM2, HGD, HGF, HGFAC, HHIP, HIBCH, HINT1, HJV, HK2, HMBS, HMOX1, HNRNPAB, HOMER2, HP, HPGDS, HRG, HS3ST3B1, HS6ST1, HSD17B14, HSF1, HSP90B1, HSPA13, HSPA1L, HSPB1, HSPG2, HTATIP2, HTN3, HTRA1, HYAL1, IBSP, ICAM1, ICAM4, ICAM5, IDH1, IDI2, IDO1, IDUA, IFI16, IFNAR1, IFNGR1, IFNL3, IFNLR1, IGDCC4, IGF1R, IGF2R, IGFALS, IGFBP1, IGFBP3, IGFBP4, IGFBP5, IGFBP7, IGFLR1, IGLL1, IGLON5, IGSF3, IGSF8, IHH, IL10RB, IL11RA, IL12B, IL12RB1, IL15RA, IL16, IL17B, IL17RA, IL17RD, IL18R1, IL1R1, IL1R2, IL1RAP, IL1RN, IL22, IL27RA, IL2RA, IL2RB, IL33R, IL36R, IL5RA, IL6R, IL6ST, INHBB, INHBC, INPP5B, INSL5, INSR, IRAG1, IRF2, IRF3, ISG15, ISLR2, ISOC1, ITGA2, ITIH1, ITIH2, ITIH3, ITIH4, ITIH5, ITLN1, ITPA, ITPKA, IVD, KCNAB2, KDR, KIAA1549L, KIR2DL3, KIR2DL4, KIRREL2, KIT, KL, KLB, KLC1, KLK10, KLK11, KLK12, KLK13, KLK14, KLK3, KLK7, KLK8, KLKB1, KLRB1, KNG1, KPNA6, KREMEN1, KRT1, KRT20, KYNU, LAMC2, LARGE1, LAYN, LBP, LCN1, LCN2, LCP1, LCT, LDHA, LDHB, LDHC, LDLRAP1, LEAP2, LECT2, LEFTY2, LEPR, LGALS2, LGALS3, LGALS3BP, LGALS4, LGALS9, LGALSL, LGMN, LGR4, LGR5, LHB, LIFR, LILRA2, LILRA4, LILRA5, LILRA6, LILRB1, LILRB2, LILRB3, LILRB5, LIMA1, LINGO1, LIPN, LMAN2L, LPO, LRIG1, LRIG3, LRP10, LRP11, LRP12, LRP4, LRP8, LRPAP1, LRRC15, LRRC32, LRRC4B, LRRC4C, LRRTM2, LSAMP, LTF, LUM, LY75, LY9, LYPLAL1, LYVE1, LYZ, LZIC, MAGI2, MAN1A2, MAN1C1, MAN2B2, MANBA, MANEA, MANSC1, MANSC4, MAP1LC3A, MAP2K1, MAP2K3, MAP3K3, MAPK12, MAPK13, MAPK8, MAPK9, MAPKAPK2, MAPRE1, MAPRE2, MASP1, MATN2, MATN3, MATN4, MAX, MBL2, MCEE, MCF2L, MCL1, MDGA1, MDGA2, MDH1, MDK, MESD, MET, METAP1, METTL24, MFAP4, MFGE8, MGAT1, MGAT2, MGAT4B, MGAT4C, MGP, MIA, MICB, MINPP1, MLN, MMAB, MMP1, MMP10, MMP13, MMP19, MMP2, MMP7, MMP8, MPG, MPO, MPPED2, MPST, MRC1, MRC2, MSMP, MSR1, MST1, MTHFD1, MTHFD2, MTHFS, MTHFSD, MTRF1L, MUC16, MUSK, MVD, MX1, MXRA7, MYOC, MYOM2, MYORG, NAAA, NADK, NAGK, NAGLU, NAGPA, NAP1L4, NAPG, NAXE, NBL1, NCAM1, NCAM2, NCAN, NCF1, NCR1, NCR3, NDRG3, NDST1, NECTIN2, NECTIN4, NEGR1, NEK7, NELL1, NETO1, NEU1, NFASC, NFKB1, NHEJ1, NID1, NID2, NLGN1, NLGN2, NME2, NME4, NMRAL1, NMRK1, NMT1, NMT2, NOG, NOTCH1, NOTCH3, NOTUM, NPL, NPNT, NPPA, NPPB, NPTX1, NPTX2, NPTXR, NPW, NQO1, NQO2, NRBP1, NRP1, NRP2, NRXN3, NSFL1C, NT5C, NT5C2, NT5C3A, NTF3, NTM, NTN4, NTNG1, NTRK2, NTRK3, NUCB1, NUDCD3, NUDT1, NUDT12, NUDT2, NUDT5, NUDT9, OAF, OBP2B, OGN, OLFM1, OLFM2, OLFML3, OMD, OPCML, OSMR, OVCA2, OXT, PAK4, PAM, PARK7, PARP1, PATE4, PCBD1, PCDH10, PCDH9, PCNP, PCOLCE, PCOLCE2, PCSK1, PCSK2, PCSK7, PCSK9, PCYOX1, PDCD1LG2, PDCD5, PDCD6, PDCD6IP, PDE4A, PDE5A, PDGFA, PDGFD, PDGFRA, PDGFRB, PDGFRL, PDHX, PDIA5, PDK1, PDLIM1, PDLIM4, PDXK, PEAR1, PEBP1, PECR, PELO, PENK, PEX14, PF4, PF4V1, PFKM, PGD, PGLS, PGLYRP1, PGLYRP2, PGLYRP3, PGM1, PGM2, PGP, PHPT1, PI3, PIGR, PIK3CG, PIP, PIP4K2A, PKDCC, PKLR, PKP2, PLA2G12B, PLA2G2A, PLA2G7, PLA2R1, PLAT, PLAU, PLAUR, PLCG1, PLCG2, PLD3, PLEK, PLEKHA1, PLEKHA7, PLG, PLOD2, PLOD3, PLTP, PLXNA1, PLXNA4, PLXNB2, PLXNC1, PLXND1, PMEL, PMM1, PMM2, PMVK, PNKP, PNLIP, PNLIPRP1, PNP, POFUT1, POFUT3, POGLUT1, POGLUT3, POLM, POMC, POMGNT2, POR, POSTN, PPA1, PPA2, PPCS, PPIC, PPID, PPIL1, PPP1R14A, PPT1, PRCP, PRDX1, PREP, PRG3, PRKCA, PRKCB, PRKCSH, PROC, PROK2, PRPSAP1, PRPSAP2, PRSS1, PRSS2, PRSS22, PRSS27, PRSS3, PRSS57, PRSS8, PRTN3, PRXL2A, PSAP, PSAPL1, PSAT1, PSG3, PSG4, PSG5, PSG9, PSMB1, PSMB4, PSMD9, PSME1, PSME2, PTEN, PTGES2, PTGFRN, PTGR1, PTGR3, PTHLH, PTK7, PTN, PTPN7, PTPN9, PTPRJ, PTPRS, PTPRU, PXDN, PYGL, QDPR, QPCT, QPCTL, QSOX2, RAB1A, RAB21, RAB31, RAB6B, RAD23B, RAD51D, RALB, RAP1GDS1, RARRES1, RARRES2, RBM17, RBP1, RCAN1, RCN1, REG1A, REG1B, REG3A, REG3G, REG4, RELT, REN, RET, RETN, REXO2, RFK, RGMA, RGMB, RGS18, RHOC, RIDA, RIGI, RIPK2, RMDN1, RNASE1, RNASE2, RNASE3, RNASE4, RNASE6, RNASET2, RNPEP, ROBO1, ROBO2, ROR1, ROR2, RPE, RPIA, RPN1, RPS6KA1, RRM1, RRM2B, RSPO1, RSPO3, RSPO4, RTN4IP1, RTN4R, RTP4, S100A12, S100A14, S100A16, S100A2, S100A4, S100A6, S100A7, S100A9, SAA1, SAA2, SAA4, SAR1A, SARS2, SAT2, SBDS, SCARA5, SCARF1, SCARF2, SCG3, SCGB3A1, SCGN, SCO2, SCUBE1, SCUBE3, SDCBP2, SDF2, SDF2L1, SDSL, SECTM1, SELENOW, SELL, SELP, SELPLG, SEMA3E, SEMA3G, SEMA4A, SEMA4C, SEMA4D, SEMA5A, SEMA6A, SEMA7A, SEPSECS, SERPINA1, SERPINA10, SERPINA11, SERPINA12, SERPINA3, SERPINA4, SERPINA5, SERPINA9, SERPINB1, SERPINB13, SERPINB4, SERPINB5, SERPINB8, SERPINE1, SERPINE2, SERPINF1, SERPINF2, SERPING1, SERPINH1, SEZ6L, SF3B4, SFRP1, SFRP4, SFTPB, SFTPD, SH3BGRL2, SH3BGRL3, SH3BP2, SH3GLB2, SHBG, SHH, SHMT1, SIAE, SIGLEC1, SIGLEC12, SIGLEC14, SIGLEC5, SIGLEC6, SIGLEC7, SIGLEC9, SIRPA, SIRPB1, SIRPG, SLAMF6, SLAMF7, SLIT2, SLITRK3, SLITRK5, SLITRK6, SMAD1, SMAP1, SMOC1, SMOC2, SMPD1, SMPDL3A, SNAP29, SNCA, SNPH, SNUPN, SNX1, SNX8, SOD3, SORCS1, SORD, SPARCL1, SPART, SPATA20, SPINK1, SPINK2, SPINK4, SPINK5, SPINK6, SPINK7, SPINT1, SPINT2, SPINT3, SPOCK2, SPOCK3, SPON2, SPP1, SRA1, SRGN, ST13, ST3GAL1, ST3GAL6, ST6GALNAC6, STAMBP, STAMBPL1, STARD5, STAT3, STAT6, STC1, STIM1, STX7, SUB1, SULT1A3, SULT2A1, SUMO3, SVEP1, SWAP70, SYK, SYT11, TAC1, TAFA5, TAGLN, TAGLN2, TALDO1, TAPBP, TAPBPL, TBCB, TBCE, TCEA2, TCL1A, TCN1, TCN2, TEC, TEK, TES, TESC, TF, TFF1, TFF2, TFF3, TFPI, TFPI2, TFRC, TG, TGFBI, TGFBR3, TGM2, TGM3, TGM4, THBS2, THBS3, THBS4, THG1L, THSD1, THYN1, TIE1, TIGIT, TIMD4, TIMP3, TIMP4, TINAGL1, TIRAP, TLR3, TMEFF1, TMEM132A, TMEM132B, TMEM132C, TMEM132D, TMEM190, TMEM9, TNC, TNFAIP3, TNFAIP6, TNFAIP8, TNFRSF11B, TNFRSF19, TNFRSF1A, TNFRSF1B, TNFRSF21, TNFSF12, TNFSF13B, TNFSF14, TNFSF15, TNFSF8, TNR, TP53I3, TPI1, TPM4, TPP1, TPSAB1, TPSB2, TPST1, TPST2, TRDMT1, TREM1, TREM2, TREML2, TRIM3, TRIO, TSG101, TSTD1, TTL, TWSG1, TXNDC12, TXNDC15, TXNDC5, TXNL4B, UAP1, UBASH3B, UBE2C, UBLCP1, UCMA, UGDH, UGT1A1, UGT1A6, ULK3, UNC5B, UNC5C, UNC5D, UPP1, UROD, UROS, USP8, UST, VARS1, VAT1, VAV1, VEGFA, VEGFC, VIM, VIT, VOPP1, VSIR, VTA1, VTN, VWA1, VWA2, VWC2, VWF, WARS1, WBP2, WFDC1, WFDC2, WFIKKN1, WFIKKN2, WIF1, WWOX, XPNPEP1, XRCC4, XXYLT1, YWHAB, ZFAND1, ZG16B, ZYX
Column: 42003_2025_7860_MOESM15_ESM.xlsx-Supplementary_Data_13-Supplementary_Data_13_Strength_of_cis-acting_instrumental_variables_for_proteins

Paper: PMC12095509
